Gene lists read by software from the paper's tables and supplementary files (Rummagene). Names were converted to human gene symbols, whatever the organism studied; row order is not kept.

Genes (138): SLC16A14, TREX1, SCN3A, CCDC146, NNMT, SLIT1, STK31, KLHDC7B, CAVIN2, RIBC1, CALCB, NCKAP1L, ADAMTS6, KLF15, MIOX, ATP2B2, PAWR, NOS2, BHLHA15, ADRB2, CALHM5, SKOR1, SORCS2, LRP1B, ISY1-RAB43, SCEL, RSAD2, SPOCK3, PDGFB, ASB2, EPHB1, MUC5AC, CNIH3, B3GNT7, GPR75-ASB3, GLI2, SLC7A9, ADAM19, RAPGEF4, PRR16, KRTAP2-3, SDC3, SNAPC1, CTTNBP2, PIK3R5, CCN2, IGF2, RIMS2, WWTR1, NTNG2, MMP13, ANXA8, CYGB, STON1-GTF2A1L, ITGB8, MYPN, CCDC187, GRIK4, IL32, PLA2G3, PCDHGA10, C1QTNF2, CST1, ALPP, ATP6V0A4, FSBP, SNED1, PCDHGA4, PAPPA, SHISAL1, PDE3A, SEMA6B, FGF1, GLI1, CREB3L3, EDN1, ATP5MF-PTCD1, ADORA2A, GALNT9, B3GALT4, SHC3, TSPAN2, ACAP1, MEF2B, TGFB2, SOX5, DMBT1, KIAA0319, PRSS2, CACNA1H, SLCO3A1, CCBE1, HS3ST5, FCMR, LYNX1, DKK1, MAP1A, JAKMIP2, EBF2, NUPR1, STMN3, TNFSF15, GRIN2D, NGF, KISS1, ADORA1, ASPRV1, BIRC3, NCALD, EGR2, GARIN2, KRT34, LINGO2, CST2, GAS7, NEURL1B, LPAR1, CYB5R2, SIDT1, TRPC3, LAMA1, ANKRD1, TNFSF18, HOXC4, BDKRB2, FRMPD3, CCN1, RELN, CD33, OLAH, WNT2B, INSL4, RGS7, CLDN1, ST6GALNAC5, PCDHGB2, DNAH10, PIWIL4
Column: fonc-14-1376831.nxml-Table_2-Gene_Symbol

Genes (67): CAV1, COL4A1, ITGA2, AKT3, COL1A1, ARHGDIA, AKT1, FSCN1, MYLK, OCLN, LAMB1, ACTA2, COL4A2, ITGB1, BDNF, VCL, ACTB, ARPC3, PIP5K1C, FN1, RAC1, ITGA5, NGF, MYH10, MPDZ, MAPK1, PAK1, SOS1, TCF7L1, PTK2, CGN, RHOA, ACTR2, ITGA3, ACTG1, ARHGAP32, PSEN1, PFN1, LIMS1, PARVA, MTDH, LAMC1, CTNNB1, MAP2K2, DOCK1, AFDN, ITGAV, LIMK1, ARPC5, JUN, ARPC1A, F11R, TJP3, GSK3B, CLDN4, APH1B, MYL5, LAMA1, CLDN1, TJP1, NECTIN1, CFL2, CDC42, ITGB3, PPP1CB, NKX2-1, MYL9
Column: fonc-14-1376831.nxml-Table_3-Gene_symbol

Genes (109): FGFR1, IGF2, PAK1, CDC42EP2, RAC2, MYO5A, CDC42, DDR1, ITGB8, PAK6, FNBP1L, ARHGEF3, EPHB4, ITGB1, SEPTIN2, PIP4K2B, MYL9, ITGA3, GNB4, PLD1, RHOB, ANAPC13, IGF1R, HLA-C, PIP5K1C, FGD1, LPAR1, EXOC1, VCL, ERBB2, LMTK3, PTK7, ARHGEF11, PFN1, LIMK1, MYO10, GNAZ, JUN, SLC9A1, GNB5, CDC42EP4, CFL2, DIAPH3, CDC42EP1, EPHB3, HLA-A, HLA-F, GNAI1, ACTA2, ACTB, IQGAP2, EPHA2, RHOA, ARHGDIA, CHN1, AXL, MYL5, ACTR2, MYH10, RAC1, MYO1B, ITGA5, FGFR4, EGFR, ITGB4, EXOC4, EPHB2, PPP1R12B, ARHGEF1, HLA-B, ARHGEF4, MET, EXOC2, MAP3K12, PDGFRB, ITGA6, PTK2B, MCF2L, ITGB5, RHOD, ARHGAP5, ARHGAP1, EPHB1, NCK1, ACTG1, ARHGEF10, CDC16, ANAPC11, MYO1C, ARHGEF16, SEPTIN4, PKN1, ANAPC1, MYO9B, RHOQ, CDC23, MYLK, INSR, ITGA2, PTK2, ANAPC5, LIFR, MYO1E, NET1, CHN2, ITGB3, LMTK2, GSK3B, ITGAV
Column: fonc-14-1376831.nxml-Table_4-Gene_symbol

Paper: PMC11106448
